Gene lists read by software from the paper's tables and supplementary files (Rummagene). Names were converted to human gene symbols, whatever the organism studied; row order is not kept.

Genes (506): ANKRD12 APBB2 CNOT3 COG5 PLEC MAGEB2 KBTBD2 TUT7 FBXL19 PTCH1 TNFRSF1B ZNF43 TRDMT1 NDUFA6 ERBIN ZDBF2 GRAMD1B STT3B OPTN FMNL3 GPATCH11 NSD1 PARP2 PRPF40A XAF1 NUFIP2 IL1B PXYLP1 SLC4A7 TCAF1 STARD9 ODF2 PIK3R1 SETD5 CTSB UIMC1 DHX57 RABEP1 PARP9 SMARCAD1 NCKIPSD NTRK2 PPP1R9A ZFX PRMT7 RBMS2 MINDY1 ZBTB38 AHNAK2 HEMK1 SPTAN1 YAP1 ENPEP MKNK1 ABR DOP1A USF3 TGFBR1 ERMP1 TCIRG1 PHF20L1 PNISR AGL ARHGAP11B APTX HLA-DRB1 DENND4A VARS1 USP45 BRD2 CEP85L PYGL DSP ZNF320 HYCC2 ZBTB16 ZMIZ2 MET TFPT HLA-DMB SRSF11 AZI2 KITLG ARHGAP27 BPTF ZNF773 CBFA2T2 DOK3 FES DHX37 GOLGB1 TAF1 CCDC88A THAP9 AGTRAP TCF20 RBM23 TRIP12 TAP1 CCDC125 NPIPA2 JAK2 MAST2 SENP1 SLC20A2 HIVEP3 HDLBP MX2 VEZF1 UHMK1 KBTBD4 MACROH2A1 KDM6A CFLAR CAST MAL2 FGR XPC OSBPL8 IRF7 NADK WWP1 TMEM245 ZNF333 RBM39 ACVR2B LARP1 SEPTIN2 CMTM3 KIR2DS5 ZSCAN25 ZNF37A ZNF558 KIR3DL2 KLF5 KATNIP COX20 SPDYE2B DNMBP ICE2 NUMA1 COLGALT2 MYO19 EPHA2 PKP4 RNF5 ABL2 ZNF641 CD300A ARHGEF12 GPR15 HELZ TOR1AIP2 DDHD2 TIAM2 RPS6KA5 XRRA1 HLA-DQA1 EHMT1 GEN1 OGFOD1 LENG8 KIR2DL4 CDIP1 TACC1 MPRIP ILF3 PUM2 TARP NFAT5 TNS4 MBNL2 PCNT USP53 SNX14 MAN2A2 TAP2 DGKG CASP8 HNRNPL AGPAT3 SLC44A2 SMG6 MAP2K7 TET3 PLXNB1 SLC36A1 TANC2 NAV1 INPP4B ZFP92 CD84 GON4L RPS26 HRH2 STK16 PEAK1 PIKFYVE SYNCRIP NIPBL TFDP2 SACS CDK19 BMX DICER1 IL9R MAP4 SCAF8 IFT140 TIAM1 ZNF655 SRRM1 SMG1 SPTBN1 PLCB2 FAM13B TCF19 KRIT1 PPIP5K2 SCML4 PRRC2C ATRX KRT19 MAPK8 ANKRD33B ATG4B WASHC2C KLHL27 SOS1 FBXW11 ULK3 VEZT ZBTB21 TUBB MYCBP2 FN1 EIF4E2 JMY ZNF227 MDC1 MINK1 STS TRIM26 DMXL1 AGFG2 FAM20B SP140 NCR3 SLC9A6 FUCA1 LINS1 XRN1 FAM111A LTA TNRC6C PUS7L TADA2A LRIG1 SLFN5 GABPB1 UBR4 IGFBP7 PBX2 ZFP30 CLIC1 FOXJ3 ZDHHC21 IKZF3 ARHGEF6 LPIN2 PPP1R26 KDM3B NSD2 DDX6 COL15A1 DNMT3A CPLANE1 BCL6 DHX16 PPP3CA OSBPL9 TTC3 PLXNB2 GBA2 IFNAR1 TRIO MTHFD1L SEC16A THADA URI1 HLA-A OSBPL5 SETD1B PHF21A IQGAP2 DENND2D ZNF26 FAN1 SASH1 INPP4A PPP1R18 NCF4 ZNF266 RANBP6 RMP64 KIF1B CD300C POM121 SMARCA4 SYNJ1 KAT6B ITGB4 LRBA ZEB1 TUT4 RARG SMPD3 RPRD1A SEC31A RNF24 CENPK NAP1L4 PTPN2 FOSL2 ZBTB14 VRK2 RPS9 FASTKD1 ARHGAP11A-SCG5 ANKHD1 RAB29 SORT1 ZSWIM8 PLEKHM3 SHLD2 TRIM37 ATF6B SFXN1 PGAP1 ACTMAP UMAD1 DCLRE1C FOXM1 SNX10 MYO7A CEP83 CORO1A MIER2 BCL11B HIC2 KIR3DL1 CCNT2 DEF8 MLST8 MBNL3 PRXL2B CARS1 SEPTIN8 DAP3 RPRD2 SLC35E2B GATD3 PICALM CNTRL RAP1GDS1 NRP1 KIR3DS1 NCOA7 EGFR ADRM1 HIPK2 POGZ RXRB BZW1 ZMYM4 TEF CHD9 DEDD2 CSF2RB AHCTF1 NEU1 FAT1 GPSM3 MALL CMTR2 NIPA1 AHDC1 NFATC2 WDR46 KIF23 NBPF15 TAPBP RCOR3 SRGAP2B SMG7 BIRC6 KLF12 SGSM3 PPP1R11 ELP1 SESN3 WDR62 PRRC2A PSIP1 UBAP2L DCBLD2 IDE BOD1L1 GPATCH8 PAG1 HLA-DQA2 TTPAL HMGA2 STX3 LENG1 VPS52 RBM26 FRYL SYNE2 DKK1 ITGAV SLC37A1 MYOF TCOF1 ST6GALNAC6 CEP63 MPPE1 CAV1 COL12A1 HMGCS1 MTRF1L IARS1 TANGO2 TIPIN LYSMD4 MCTP2 STK4 DGKD DNAL1 SYTL2 CYTH1 RUBCNL NRIP1 UBE2Q2 SDCBP JMJD1C TNIK STAT2 TSPAN3 MBNL1 CAMK4 CIZ1 TCF7 FUBP1 B3GALT4 PHC3 FOXP1 HLA-B CARMIL1 SLC71A2 PTPRA PARVG POU2F1 MPP7 SEPTIN7 ELAC2 CACNB3 GRAMD4 DOT1L SOX9 UTP14C RABGAP1 ZNF780A RHBDD1 YTHDC2 NCR1 PXN PHF3 LCK SYNRG KLC1 ESRP1 USP8 KMT2C SRRT MYH10 CIC HIP1 SMN1 RIC1 GPD2 DPY19L1 PIK3CB KIAA0232 ATG2A ZBTB20 CNOT6L HDGF MGA ZNF615 SLC10A7 ERI1 SCN9A IFT172 MYO1B ATP2C1
Column: 41598_2025_26756_MOESM2_ESM.xlsx-Sheet1-Unnamed_1

Paper: PMC12663447
